Gene lists read by software from the paper's tables and supplementary files (Rummagene). Names were converted to human gene symbols, whatever the organism studied; row order is not kept.

Genes (943): IKZF3, PPP1R15A, SLIRP, VPS28, SQSTM1, NUP214, NIPBL, PIK3IP1, SERINC1, NKTR, RPS16, FKBP11, GZMA, RBM3, PIM1, SMARCA2, RELB, ANKRD36C, NDUFAF4, AKAP8L, BTG2, HINT1, ATP6V0E1, EP300, ZFP36, THAP2, UBR1, PRKX, EIF3G, FNBP1, AKAP13, CD52, TSEN54, SYTL1, MT-ATP6, HMGN3, RELA, FGFBP2, KIR2DL1, BCL7B, RPL38, COPG1, CDKN1B, PQBP1, BPTF, RBM8A, UXT, SLC25A6, SAMHD1, AUP1, HMGA1, PCBP2, EMP3, SF3A1, IRF7, APH1A, ISG15, HLA-DRB5, MT-CO2, RPL17, NPAT, VPS4B, OSBPL8, MAP1LC3B, NUFIP2, PIM3, RHOG, CD244, MLF2, SRP9, ODC1, SLC25A3, N4BP2L2, VCPIP1, MYOM2, PSME1, PLCG2, ZRANB2, PRKAR2A, AHNAK, APOBEC3C, G3BP2, NOC2L, SLU7, TSPAN14, MT-ND5, OSER1, HAUS2, ENC1, FKBP5, NDUFB4, TNFAIP3, CCDC69, PSMA1, FOS, LAPTM5, DNAJA1, SLC25A36, RPL4, RBM25, BUD31, PCED1B, AOAH, PGAM1, CEP350, RNASEK, RPL11, GPATCH8, HNRNPUL1, PSMB9, PPP1R18, UBE2F, NCKAP1L, RSRP1, LBH, KLHL24, SFPQ, NRDC, CSRNP1, ELOVL1, CHD2, COX7C, RASGEF1B, GPCPD1, ATP8A1, CCNI, LCP1, F2R, HIPK2, PPP1R10, NR3C1, ROCK1, DNM2, SLFN5, H2AX, SUN2, CD247, BDP1, KDM5A, APLP2, KAT6A, REEP5, NDUFA12, PDCD6IP, MSN, LSM14A, TXNL4A, THEMIS2, RNF213, RC3H1, MPHOSPH8, RPS25, PTPRA, TIPARP, JMJD6, HLA-DRB1, COX7B, DUSP10, ATXN7, IL10RA, PRDX6, POM121C, BCL9L, JAK3, MZT2B, NUP98, ARFGEF1, SERINC3, LYAR, NXT1, RPL41, MTSS1, CLASP1, XCL2, SUMO1, CENPC, BAZ2A, RAP2B, MBNL1, CSNK1D, SEC61B, RSL24D1, CIB1, TGOLN2, BTF3, H2AC20, PCID2, STAT3, LDHA, IFNG, BAZ1A, DERL1, EEF1B2, UBN1, CCNH, DDX17, CD69, PHF20L1, USP47, UQCRFS1, MIA3, LAIR2, PPIA, RPS17, HERC1, HSPH1, ATF6B, TCIRG1, ITGA5, NAA10, MBP, DNAJB11, GPX4, SYNE2, MYO1F, WSB1, CLEC2B, BIRC6, CNOT6L, NDUFA13, KIAA1143, NFKB2, NFKBIA, ERAP2, TRAPPC1, H3-3B, DOCK8, CLIC1, UTY, POLR1D, MCTP2, ITGB1, MT-CO3, ELOVL5, KMT2C, MT-ND6, DDX46, SP100, PAK2, ARHGDIA, HSP90AA1, DBI, TNRC6B, FOXP1, LAMP1, PER1, PRELID3B, PRPF8, PHF1, SEL1L, MAPRE2, HNRNPA0, RASA2, PRKCH, TERF2IP, VPS36, RHOH, NUP210, EPSTI1, SPN, NUB1, CDC37, HSPA5, PPP2R5E, ADGRG1, CWC25, CX3CR1, CALM3, CCL3, SLC38A1, RGS2, RNF139, ITGB2, NDUFA1, GNPTAB, RPS3A, RAB29, SSBP4, KLRB1, RSBN1L, PIM2, TM9SF2, ANKLE2, RBM17, GPR65, DUSP2, NLRC3, EI24, ID2, BCL3, SYNRG, SMCHD1, MATK, RPS24, EIF1B, STX11, RNF125, MRPL47, DHX36, NCAM1, ARID5B, INPP4A, CYTIP, GNLY, TMEM248, RFC1, RNF216, APMAP, RPLP0, CPT1A, IDS, TMED2, MTPN, PSMD7, CFAP20, HMGB2, ABI3, SYNE1, ZFP36L2, SRSF5, IK, SNRPB, CCDC12, H1-2, PTGDS, GBF1, DOCK5, CDK12, ADGRE5, BCLAF1, COX16, RHOF, NUCLEOLIN, DMTF1, ARRDC3, KDM2A, RPL23, RCC1, GET4, CDK17, PPP2CA, UTRN, RORA, USP11, PGK1, R3HDM4, GOLGA7, ITGA4, TUBA1A, DUSP1, LUC7L3, LRRFIP1, NR4A2, PTS, ELF1, SRSF11, PEX39, PSMB8, RSF1, UQCRB, DAZAP1, MORC3, PRR13, CD55, XRCC5, ZC3H18, NPM1, H4C3, NAP1L4, ICAM1, ARF1, GMFG, SLA, ARHGEF2, RPS21, RPL10, RPS5, EIF3F, EIF4A1, SF3B1, ICE1, H1-3, XBP1, POLR2A, CD83, IL27RA, ZC3HAV1, SNRPF, GSPT1, RBBP6, PSAP, HNRNPU, GTF3C1, KIF2A, WASF2, FLNA, ETS1, INPP5D, IFITM1, DENND4A, POLR2K, UBL3, IRF2BP2, DR1, PPP2R5C, RPL37, PTPN1, HLA-A, RPL34, TUBB, SMARCA5, WNK1, PARP10, RHOA, HNRNPH3, DERL2, HLA-F, ZNF706, GZMH, ADSS2, PPP4R3A, HNRNPA2B1, RPSA, CEP78, DNAJC3, PPDPF, MYADM, CAPRIN1, SEC14L1, CAST, FNBP4, EIF4H, ADAM8, TRAF1, CHCHD2, RPL36A, UBE2N, RNF166, MON2, PABPN1, POMP, KLF2, MT-ND4L, ARID5A, ACAP2, RPS28, ITGAL, N4BP2L1, PIAS1, RPN1, ARL4C, ANP32A, BHLHE40, ANXA2R, TGFBR3, TACC1, ADD1, TSC22D3, UBE2D2, ASH1L, TNFRSF1B, STIM2, CELF2, BAG1, HOPX, STK17A, PRDM2, EAPP, EIF3K, SNRPE, ACTG1, AGPAT4, ITGAM, NOP10, TAGLN2, ZNF292, FCRL6, KRT86, RPL13A, GOLGB1, CAMTA1, SAP18, CITED2, COPA, UBA52, FEZ1, SLC15A4, TUBA4A, OVCA2, B4GALT1, HSD17B11, BSG, ZC3H13, BCL2L11, MGAT1, NGDN, RAP1B, CHD1, SPATA13, SBDS, ERH, AP3B1, IL4R, CDKN2D, STK10, TIPRL, LITAF, AMZ2, SPAG9, SUPV3L1, BTN3A2, USP34, TMA7, PRR7, ELP5, BID, PPP3CC, GOLGA4, RPL15, RPL6, CD37, VIM, CD164, HNRNPDL, CIRSR, SCP2, BIRC2, TRAPPC10, PNRC1, RPL7A, CBLB, TSPYL1, S100A4, TXNL1, TRA2A, REST, GRB2, UBB, DDX3X, RBPJ, PHF20, TPP2, ACTR3, SH3BP5, SLC2A3, ABLIM1, AKNA, CD3E, CTCF, ADAM10, SAT2, KLRF1, PPP1R12A, RABGAP1L, TSPYL2, WHAMM, SRSF2, ANKRD11, SZRD1, HOOK2, MAPK1IP1L, EPB41, CIRBP, TLE4, AFF4, SECISBP2L, LSM3, PTPRC, ATXN7L3B, FOSL2, CCDC85B, JTB, CD46, RALGAPA1, NFATC3, TLK1, EIF4G2, ZNF431, SRPRA, SMG1, RRBP1, RNF115, CCSER2, PRF1, FRYL, NUMA1, AKT3, LYN, GLG1, ABHD2, ACIN1, S100A11, RASSF5, SEC61G, ATRX, PDE4D, PTPRE, MAPK1, PLEKHA2, RGS16, RAC1, BEST1, IQGAP1, YTHDC1, CMPK1, S1PR1, RPL37A, GCH1, ITCH, XPC, SUPT16H, YWHAZ, KAT6B, ADRB2, SMG7, PPM1G, AKAP9, ANKRD12, CCL4, EEF2, NACA, SYTL2, ADRM1, SAMD9, MAZ, MZT2A, H1-4, FUBP1, ITSN2, RANBP2, ARHGAP30, SH3KBP1, ATP2B4, DAZAP2, WTAP, PDE4B, HNRNPR, NFKB1, S1PR4, USP14, RPL9, NSD1, GNB2, UCP2, TMEM126A, RPS29, OAZ1, GADD45B, EIF3H, RNF19A, NFKBID, SNRK, UNC119, RPL36AL, SRP14, BCAS2, IKZF1, RGS3, SRSF3, HLA-DPA1, RAB5C, BACC1, NFKBIZ, COX7A2, CCDC59, EMC6, ZC3H12A, CFLAR, RPL36, MTDH, WIPF1, SELPLG, NDUFS5, EIF4A2, EML4, RAB7A, PHB2, RNF145, STK4, OTULIN, ZEB2, TNFRSF18, ZFAND3, HLA-DRA, RPL23A, KLF6, UHMK1, HNRNPC, XRCC6, TCEA1, HNRNPL, ILF2, MAP3K8, RNF149, TBX21, PHF3, DNAJB1, ARB2A, JADE2, BEX4, RASA3, PABPC1, POLR1F, DTHD1, HELZ, SUB1, NDUFA6, SSU72, TPR, XRN1, GTF3A, SIGIRR, CLK1, PSMB3, RPL5, U2AF1, ZBTB16, SNRPG, HSH2D, PYHIN1, PRPF6, FCGR3A, BRAF, ARPC5L, PDIA3, BOD1L1, SERTAD1, YPEL5, CLTC, AFTPH, EIF3A, SPTAN1, CHD8, RAD21, NCR1, SMARCC1, COX8A, CREBBP, RPN2, RPS13, TLN1, BBX, SH3BGRL, UBE3A, IGBP1, CD8A, GK5, MT-ND3, FUS, MRPL54, ANKHD1, RIOK3, HECTD1, CRIP1, SNRPA1, ZFAND5, CCND2, SDHD, TNIK, PCBP1, SH2D1B, GSK3B, UBE2D3, RPL22L1, ACTN4, RHOB, UBC, PCM1, CHST11, HNRNPA1, TAF15, VCP, TMX4, MACF1, FMNL1, MYH9, JUN, GRINA, FOXN2, TRABD, IER3, CTSD, SETX, NMRK1, DOK2, YARS1, CMC2, SDCBP, DRC8, EFCAB14, LY6E, ATP6V1G1, SFT2D1, POLR2L, G3BP1, TPP1, ACTR2, AGTPBP1, SF3B6, IFITM3, UBE2B, RPL24, ANXA2, PMAIP1, NDUFA5, ARL6IP5, HLA-DPB1, DDX39A, SLC3A2, MT-CYB, GCC2, EIF5A, SDF2L1, MAGOH, RBM33, N4BP3, ZBTB38, DYNC1H1, DDX6, RPS10, CANX, PTBP3, ELF2, PRKACB, EEF1A1, NINJ1, SLC25A5, OGT, SETD2, ZBTB1, CNOT4, DYNC1LI2, RWDD1, FOSB, ATF7IP, TMEM259, PCIF1, SPPL2A, PRSS23, SCAF11, IQGAP2, ANKRD44, KDM6B, SESN1, PARP1, COX6C, LMAN2, RPL35A, MAF1, AREG, MGAT4A, LLPH, DDIT3, ZFR, UBR4, NR1H2, RPL39, CCDC88C, IL2RB, LAMTOR3, MT-ND1, SNRPB2, ZNF91, TGFB1, WDR83OS, GZMB, CXCR4, HMGN1, PARP8, TUBA1B, C16orf54, XCL1, EIF1, RNPS1, C12orf75, ARL6IP1, ARCN1, PPP2R5A, SMAP2, POLR2J3, ARL4A, S1PR5, ARGLU1, LBR, GPSM3, SLC16A3, RTN4, LAMTOR5, JAK1, HIGD2A, ARIH2, SERTAD2, IGF2R, STAT4, HERPUD1, SAT1, VPS13C, ZFAND2A, UBE2I, DIAPH1, TUBB4B, RAN, MARCHF3, MSL2, RPS27, LGALS1, CYCS, PPM1B, LPGAT1, TXNIP, UBE2L3, SIPA1L1, HP1BP3, PIK3R1, EZR, RGCC, SUMO2, ANKRD36, ITGB7, TGIF2, ANXA6, MIER1, MRPL22, HLA-DQA1, UBXN1, LSM8, YES1, CEBPG, SYTL3, COX6A1, CUTA, BIN1, PTPN22, EMB, RPL22, PKN2, RABGGTB, SPSB3, RIN3, KLF3, SSH2, MCL1, FHIP2A
Column: 41514_2024_185_MOESM4_ESM.xlsx-NK_CD56-low-name

Genes (523): RNF125, DDX24, CHCHD2, IER2, ATXN7L3B, EMP3, TSC22D3, PDIA3, LYN, PAK2, SSU72, FLNA, PSMD6, BCLAF1, HNRNPR, PHF3, CUTA, UBC, HLA-DPA1, FOS, HLA-DPB1, ANKRD36C, BTN3A2, PMAIP1, TUBA4A, ADD3, TCIRG1, COMMD6, ITGB1, PDE4D, TPR, MTFP1, PTPRC, RHOA, DUSP10, FDX1, VPS13C, MAPRE2, COX16, SPAG9, XRCC5, RPL34, C1D, ZC3HAV1, SURF4, CCNI, SAP18, CXCR4, TFDP2, SPTAN1, BUD31, ACTR2, MGAT4A, RPS16, HNRNPU, VDAC2, B4GALT1, CD3G, AKAP13, ITSN2, SDHB, RPL5, DBI, HNRNPA1, SUB1, CCDC88C, EIF3A, RPSA, SRSF11, WASF2, CIB1, SH3BGRL, ZNF292, HNRNPDL, COXFA4, KLF6, HNRNPH3, RPL36AL, COX6B1, PIM1, RASA2, SH2D2A, H1-3, MTSS1, PTMS, NFKBIZ, IFITM1, RPS29, LRRFIP1, XPC, TOB1, EPB41, ARF1, ADGRG1, IRF2BP2, TXNIP, RHOF, COX6C, PRKX, CELF2, FMNL1, MRPL22, COX6A1, SPSB3, PPP1R16B, OSBPL8, ZBTB38, PIK3R1, DSTN, PTPRE, MYOM2, MRPL33, SYF2, SF3B1, H1-2, KIR3DL1, SAT2, TIPRL, IKZF3, LCK, CCL4L2, LBR, ATG4D, KIR2DL3, S100A4, RHOH, DNAJA1, SUMO2, RRBP1, YPEL5, RPL23A, POLR1F, DHX36, ANXA2R, ADAR, TERF2IP, HNRNPL, PCBP1, RPL35A, RPS28, BCAS2, PSMA7, UBE2D3, RPL38, THRAP3, NFKBIA, NIPBL, PLEKHF1, HLA-DQA1, CD74, TLN1, ZC3H12A, ACTB, NBPF26, TSPYL2, ATP6V0B, LAIR2, SYNE1, RPL36A, IL32, EIF1, DNAJB6, RAB7A, RAN, SRSF5, MT-CO2, CD247, SORL1, ERH, COX7C, LSM6, NINJ1, CIRSR, SERPINB9, POLR2K, AUP1, PPIA, AKNA, WHAMM, BHLHE40, UBE2I, MT-ND4, ADRM1, TBC1D10C, GTF3A, APMAP, TXK, HLA-DRA, MT-CO3, UTRN, SBDS, UBE2N, ADRB2, MYADM, BCL7B, TBCA, RBM3, LLPH, RGS10, EZR, TUBA1B, ZFP36L2, KLRD1, GZMB, SRPRA, MRPL9, BCL3, MYH9, TCF25, RWDD1, SUN2, CCL4, TGFBR3, SELPLG, PNRC1, CRBN, CTSD, GAPDH, EAPP, SFPQ, NKTR, PRP4K, ZEB2, COX7A2, CPT1A, HLA-DRB5, DAZAP2, ACTN4, TOMM5, SF3A2, EIF4A2, RNASEK, IFNG, DEDD, TMA7, PET100, SMAP2, ZFAND2A, INPP5D, ITGAL, BIN1, RHOB, MBP, CANX, GNLY, SMCHD1, ANKRD11, KLF2, MRPL47, CEBPB, KLRC2, RPL41, MAGOH, CMPK1, TAGLN2, MRPL10, ARPC3, PCBP2, IQGAP2, EML4, SMARCA2, MZT2A, PEX2, RIOK3, SNRPB2, KIR2DL1, CLIC1, S1PR4, RPS27, RPL27A, SSR2, FRG1, AKAP9, ADSS2, NR4A2, SCNM1, ATP2B4, GCC2, RPS26, PXN, FOSB, HNRNPA0, LAMP1, KDM5A, SRSF3, MIF4GD, ATP6V1F, N4BP2L2, TRPC4AP, SPCS2, PSAP, RNF213, MIF, SLC2A3, KLHDC2, RNF187, GOLGB1, MAPK1IP1L, MAD2L2, KMT2C, HNRNPUL1, DUSP1, RPL9, EMB, PRPF8, S1PR5, CEP350, TAGAP, ITGB7, PRRC2C, NOL7, SNRPA1, S100A11, PIM3, ENOPH1, PFDN4, UQCRQ, MT-ATP8, CSNK2B, TGOLN2, SRP14, MPC2, SYTL3, MAF1, RSL24D1, JMJD6, MT-ND4L, UBXN1, TRA2A, KLRF1, XRN1, CEP78, DYNC1H1, RBM8A, ENC1, RNF149, TNFAIP3, MTPN, UBE3A, POMP, ITGB2, ASH1L, LCP1, RSRP1, SLC25A5, ARL4C, KIF2A, ETS1, CCL3, RALGAPA1, SF3B6, CD55, CFL1, DDIT3, USP11, MSN, GYG1, SMC5, DNAJB1, DIAPH1, NACA, CD3D, CLIC3, SRSF2, RNF166, MACF1, LBH, TNFRSF1B, ANKLE2, PPP1R18, JUN, STK4, CSK, H2AZ1, KLRC3, TUBA1A, S100A10, IQGAP1, PRKCH, DDX3X, GOLGA4, USP15, RNF19A, PRDM2, BTF3, ADGRE5, CMC2, SDF2L1, PRSS23, SRP9, SLC15A4, RABGGTB, ANKRD12, WIPF1, NXT1, RPL15, RELA, OSER1, SYNE2, TXNL4A, PHF5A, RAC2, ARPC5L, MBNL1, RNF7, RPS24, CLEC2B, SLFN5, ODC1, GSPT1, RHOC, PPDPF, RAP1B, MT-ND3, RCC1, DDX6, RPL39, ATRX, ZFAND3, NDUFAF4, POLR1D, ATP6V1G1, UQCRB, GNG2, RPL22, PRELID1, RPS10, PSME1, FUS, SNRPD1, SETX, PSMA1, RPL37, MT-ND5, NR1H2, JTB, SLC38A1, HLA-A, AIP, SSBP4, ARRB2, RHOG, TIMM23, RPL4, SRRM2, THEMIS2, ATF7IP, AOAH, GNB2, SLA, GSK3B, COX7B, RARA, RPL27, TLK1, BAG1, SLC25A6, SYNCRIP, CMC1, ABT1, LYAR, TUBB, IDS, C12orf75, CD320, OTULIN, DDX17, ADD1, NT5C3A, ARHGEF1, STAT3, RPS21, CD83, RPL37A, ROCK1, MMADHC, MDH2, WNK1, RPLP0, UQCRFS1, CAST, CWC15, LGALS1, AHNAK, DNAJC19, IFITM2, NDUFB9, PSMG2, CNOT6L, HLA-DRB1, RELB, RAC1, H4C3, RANBP2, CBLB, GNPTAB, DDX39A, JAK1, PFN1, PRF1, PRMT2, CHD1, LSM7, STK10, SNRPG, EIF5B, ELOVL1, MZT2B, EIF4G2, AIMP1, MT-CYB, H1-4, SPN, RBM25, EIF3M, STAT4, RPN2, PSMB9, ITM2B, MAP3K8, NUCLEOLIN, CCDC69, CD3E
Column: 41514_2024_185_MOESM4_ESM.xlsx-NKT-name

Genes (578): PTPN22, COX6C, NOSIP, OASL, RPL15, PDCD4, SEC61G, ZC3H15, ITK, ZBTB1, IL2RG, UBL3, CEP350, ANKRD12, PRP4K, ITGB1, RPL35A, ARF1, YPEL5, MT-ATP6, NFKB1, TGFBR3, PRR7, PCGF5, UQCRFS1, DDIT3, UBC, CCL4, ARPC1B, COX19, VCP, UHMK1, MT-ATP8, CTSW, CBLB, MSN, COTL1, ZBTB16, ANKRD44, ATRX, MT-CYB, RAP2B, RHOH, SRPRA, N4BP3, TUBA1A, ATXN7L3B, RNASET2, CCDC59, CD3G, AHNAK, NKG7, STAT3, RELA, HMGB2, EIF3M, HLA-DPA1, RPS16, HNRNPA1, RALGAPA1, ATP8A1, SF3B1, ORMDL1, BIN1, TIPRL, EIF3H, H1-3, POLR1D, RCC1, HSPH1, RPL22L1, TRABD, LAMP1, HLA-A, MT-ND4, SKIL, DDX24, ANKHD1, ATP2B4, TSPAN14, ORAI1, PTPRE, RPL36AL, H2AC20, TNRC6B, ZC3HAV1, MX1, RPL37A, RPL27, RAB9A, SNRNP200, SLU7, PCBP2, DUSP2, CD6, LAPTM5, IRF2BP2, DAZAP2, EIF4G2, KIF2A, PIK3R1, NAMPT, PCIF1, RNF114, PABPC1, CYBA, MT-ND4L, HNRNPDL, G3BP2, YWHAB, PTS, FKBP5, HSD17B11, BDP1, FUS, KLF2, SLFN5, TRMT112, NFKBIA, ARRDC3, PRF1, MBNL1, HNRNPR, FLT3LG, RPS24, VDAC2, ZFAND2A, HLA-DRB1, WSB1, INPP5D, SYNE1, RANBP2, WNK1, THRAP3, HLA-B, EMP3, CNOT6L, CHCHD2, PIK3IP1, HMGA1, RGS16, RPSA, TUBA4A, SMARCA2, ITGA5, TMED2, FMNL1, SORL1, ODC1, LEPROTL1, R3HDM4, CCNH, TACC1, CD247, POLR2A, SLC2A3, WHAMM, MAP3K8, BTG3, GSPT1, CD44, PTMA, CIRSR, IQGAP2, GTF3A, TXNIP, HLA-F, PTPRC, OTULIN, S100A10, RNASEK, RPLP0, DUSP10, SRP14, FRYL, TCF25, ITGAL, COPA, RNF149, EIF4A1, CAPZA1, TLN1, ABI3, PMAIP1, TRAPPC1, PSMD7, ISCU, HP1BP3, APOL3, SQSTM1, NR4A2, BCL2A1, ISCA1, ICAM1, TNFRSF25, PIM3, RPL38, NUCLEOLIN, SDF2L1, BCLAF1, ZNF292, ZC3H12A, TIPARP, DNAJA1, KLRD1, TNFRSF1B, RPS10, MT-CO2, S100A6, ROCK1, GNB2, BTN3A2, SAMSN1, SFPQ, ATG2A, SLC38A2, JUN, EIF5B, MAN1A2, BHLHE40, TAPBP, ARHGDIA, OSER1, RHOB, EIF1, VPS26A, AKAP13, SPSB3, CDC42SE1, ATF7IP2, BBX, GZMH, XBP1, PRRC2B, NR1H2, CWC15, FCGR3A, CITED2, RPL36A, MCL1, EMC7, RPS13, PDIA3, ANKRD11, SYNE2, KLF6, CDKN1B, ARHGEF3, PER1, EMB, TAGAP, UTRN, PARP8, TXNL4A, COX7A2, OAZ1, ADGRE5, REL, LYAR, EOMES, PSME2, TCF7, FOXP1, HECTD1, LBR, DDOST, RPL10A, DHX36, LMNA, PPDPF, RFTN1, NUB1, UBE2D3, ZBTB38, H1-2, SETD2, KDM5A, EEF1A1, ITSN2, NFATC3, WASF2, ZNF24, RPL37, FLNA, MTPN, RGS10, SENP6, HERC1, GPR183, JUNB, EPB41, KDM6B, EEF2, RPL23A, SYTL3, PSMA3, NOL7, ICAM3, SETX, SYNCRIP, PARP1, RPL22, RARA, TXNL1, AIMP1, BCL3, H2AC6, RPL9, DIAPH1, PRPF8, ALOX5AP, MYH9, SERTAD1, DYNC1H1, DBF4, ELF1, MAPRE1, AUP1, HNRNPL, PHF1, DDX17, SMARCA5, SNRPG, CXCR3, MT-ND3, AKNA, CXCR4, SAT1, SF3B6, ITGB2, S100A11, TMX4, IRF7, CTSD, GYG1, RPL34, NINJ1, ACTN4, HLA-DQA1, DNAJB6, RPL39, PAK2, CCDC88C, KLRB1, MTFP1, SLC7A5, ITGA4, SNRPB2, PTBP3, POLR1F, REST, GZMB, VIM, MATK, SUN2, EIF4H, VAPA, CD3E, CCNL1, S1PR4, PCBP1, RNF125, NXT1, JAK1, BBC3, ARPC2, MT-ND1, RELB, SSU72, UBXN1, GZMK, PSMA1, SEC61B, NKTR, GLG1, SH3BP5, RHOF, BCAS2, FOS, PIM2, LRRFIP1, PPP1R16B, KMT2A, CD8B, HNRNPH3, ATF7IP, MAPRE2, ID2, RPS21, RNF166, IL10RA, AOAH, MAT2A, ARL6IP5, ASH1L, CNOT4, ZFP36L2, ABT1, RRBP1, MAPK1IP1L, CLIC3, ACTR2, CCND3, FNBP1, RAC1, G3BP1, NDRG1, ADGRG1, CYCS, DDX39A, RPS28, VDAC1, SNRPA1, MZT2B, HNRNPA2B1, YWHAZ, PIM1, SCAF11, ZEB2, GRB2, KLRC1, PCM1, TUBB4B, HNRNPU, SPTAN1, COX7B, CCNI, ADRB2, UBE3A, ETS1, PPA1, SMCHD1, MAGOH, MBP, PRKRA, GOLGA4, ARL4C, BCL7B, ARL6IP1, RBBP6, RBM25, PSME1, ACAP2, NFKBIZ, PLEC, HNRNPUL1, RAN, ITGB7, SLA, CD55, PHF3, PRKX, RPL17, EIF3L, ENC1, CD8A, EML4, LGALS1, PAIP2, CELF2, PNRC1, XRN1, STAT4, POLR2K, EIF2A, SKP1, TMEM243, VPS51, PPP1R10, CMC1, NFKBIB, DNAJB1, RSRP1, ARID5A, TOB1, HLA-DRB5, ZNF217, PRKCH, LSM14A, CMPK1, ATP6V1G1, SUB1, SRSF5, NDFIP1, RPS27, GIMAP7, NDUFB4, SAP18, LCP1, CAST, CSRNP1, PTP4A2, STK4, NGDN, BUD31, PRRC2C, H1-4, PTPRCAP, LDHB, BTG1, SLC25A6, RSL24D1, CNN2, H4C3, HNRNPA0, UQCRB, BIRC6, ELOVL5, TMA7, CEBPG, CYTIP, UBE2I, APMAP, RPL4, POMP, HSPA5, EIF3E, PRELID3B, GNLY, SELPLG, SMAP2, RNF213, EIF1B, TPR, GOLGB1, MACF1, PPP1R12A, EIF4A2, RBM3, MRPL54, H2AX, THAP7, ADSS2, TGFBR2, RPL36, OSBPL8, TSC22D3, KMT2C, RPL5, TERF2IP, SRP9, EIF3A, B4GALT1, SMG1, RGCC, IQGAP1, ST3GAL1, STK10, TUBA1B, RBMX, DUSP1, HLA-DPB1, TPM3, HINT1, RPS11, SRSF3, RNF115, CD82, CAMTA1, RASGEF1B, PGAM1, CD69, KDM2A, SBDS, LBH, DDX6, TAGLN2, SEC62, RAB29, RPS29, HLA-DQB1, PDE4B, ANKLE2, MT-CO3, FGFBP2, ATP6V0E1, CD83, DDX3X
Column: 41514_2024_185_MOESM4_ESM.xlsx-Tgd-name

Genes (343): TUBA4A, ETS1, UBE2B, SYNE2, TUBA1B, MT-CO1, IMP3, DDX39A, S100A4, SYNGR2, TNFAIP8, UBC, UBE2D3, OSER1, P2RY8, R3HDM4, AUP1, PPP1R15A, VPS13C, RPL9, ARPC1B, PPM1G, CCT6A, USP34, MORF4L1, BAZ2A, ODC1, EIF4H, TRAF3IP3, RPS3A, NAP1L1, SMAP2, ITSN2, UBL3, CXCR4, COX7C, LEPROTL1, ACTR2, CDC42SE2, AIP, RNF149, SRP9, ITPKB, FLNA, TAF1D, PITHD1, CCM2, HIGD2A, SNRPD1, EIF3A, C11orf58, MYL6, BCLAF1, AHNAK, SNRPB2, KMT2A, TXNL4A, TPM4, MTERF4, SLC2A3, EML4, RPL35A, PSMG2, TXNIP, CYLD, CD5, UBE2N, RHOH, CNBP, EIF3M, ARHGAP30, ITGB1, HINT1, CYBA, TLK1, PIM3, UBE2I, OAZ1, CD74, MT-CO2, CST7, SPTAN1, EIF3F, HLA-DPB1, FGFR1OP2, CD7, CHD1, NME2, IQGAP1, PPP1CA, PTPRCAP, PTPRC, ARID5A, MYH9, PRRC2C, TSC22D3, MACF1, PIK3R1, ARPC2, ALOX5AP, LGALS1, DDIT3, TNFRSF1B, DDX3X, MT-CYB, TTN, IL2RG, CALR, ARID5B, GTF2B, LDHA, HLA-A, SEC62, HSP90B1, IDS, RNF19A, EIF4G2, MAN1A2, IL16, JAK1, GPRIN3, DYNC1H1, LSP1, CAST, RPS27L, MGAT4A, RPS12, DDX17, EIF4A2, SAT1, EEF1G, H1-4, H4C3, NGDN, RPL7, EMP3, FXYD5, GIMAP7, CMPK1, HLA-DRA, S100A6, PRKDC, SMCHD1, GOLGA4, HLA-C, AKAP9, SYF2, RPL30, PTP4A2, PEBP1, HNRNPK, DAZAP2, H3-3A, BEX2, POLR2J3, HLA-B, TMA7, HNRNPU, RORA, SH3BGRL3, TMX4, SRSF5, GRAMD1A, PDIA3, AIMP1, HSP90AB1, PFN1, PGK1, SUPT16H, CEP350, LCP2, ARF1, ICAM3, CIRSR, TTC32, LCP1, ANXA2R, PAK2, HNRNPDL, ACTB, SLU7, RPS13, IL2RA, STK4, ENO1, HLA-F, SLC25A3, RGS1, HLA-DRB5, VPS29, LGALS3, RPL32, MT-ND3, ERH, ANKRD36C, FTH1, LAIR2, PIK3IP1, CLIC1, DNAJC19, HSPA8, PLP2, SRSF3, EAPP, RCC1, BSG, IL10RA, SQSTM1, DYNLT1, ANXA2, ZFC3H1, BRIX1, SF3A2, SRSF10, PRDX2, S1PR4, H1-2, MT-ND4L, H1-3, SNRPG, CFL1, FOS, PPIG, EMB, MX1, FNBP1, RAC1, RNF44, TCF7, RIN3, SUN2, RPL22L1, COX4I1, TPI1, IL32, RPS24, ATP6V1G1, ZNF292, EPB41, CRIP1, TAB2, EVI2B, TUBA1A, RPL37, EEIG1, JUN, SCAND1, ANKRD12, MT-CO3, RGS10, CAPZB, SF1, RSRC2, RNF213, RPS27, RNF139, MSN, ADGRE5, RABGGTB, ATRX, ASH1L, SYNCRIP, TGFBR2, CENPK, RNF113A, PARP1, EZR, RAP1B, RAB33A, GNB2, GLG1, COTL1, NDUFA3, LAMP1, OSBPL8, PPDPF, S100A11, PCBP2, GADD45B, HSP90AA1, TOB1, VIM, ACTG1, PFDN5, TPM3, PSMA1, KLF2, MZT2A, DUSP1, IFITM1, HLA-DRB1, RPL22, EEF2, WNK1, YPEL5, ZC3H15, RSRP1, SAP18, STAM, SRPRA, FAM133B, UBB, GIMAP6, LEF1, EIF4B, SELL, METTL23, TXK, VAMP2, ATF7IP, HLA-DPA1, IKZF3, HCLS1, RPL38, PTGES3, SRGN, SNRPA1, HNRNPUL1, RPS21, XRCC5, NFKBIA, ANKRD11, PIGC, PCBP1, RPL39, SELPLG, GAPDH, LTB, MT-ATP6, ARL6IP5, FAS, HNRNPL, MT1X, MZT2B, PNRC1, UCP2, RBM3, CALM3, TACC1, AKAP13, KLF6, GPBP1, HNRNPA0
Column: 41514_2024_185_MOESM4_ESM.xlsx-Treg-name

Genes (16): FOS, FTH1, MS4A1, PTPRC, RPL4, HLA-DRB5, EIF1, HLA-B, RPL36, MARCHF1, ACTB, VPS13C, TXNIP, GAPDH, FXYD5, MT-ND2
Column: 41514_2024_185_MOESM5_ESM.xlsx-B_atypical-name

Genes (975): YY1, ACIN1, ZNF33A, CDKN2D, SDHD, TCOF1, SPTBN1, KIF2A, TCEA1, XPO1, ASCC3, GOLGB1, ROCK1, HVCN1, PRP4K, COPB1, SNX1, NIN, SRPRA, UNC50, CD83, THOC7, HSPE1, PDCD2, USP6NL, RBBP7, PBRM1, NBN, CNTRL, LAPTM5, NFKBID, ITPR2, RBM7, CYCS, ZBTB20, FAM107B, GNB5, FUBP1, STIM2, DDX18, REEP5, USP8, CFAP97, IK, CFLAR, UBB, RTF1, SPOP, MED4, TARDBP, CALM2, SUPT16H, MIS18BP1, SHPRH, XRCC6, MAP3K8, HP1BP3, KANSL1, RPL17, STRBP, MRPS34, MRPL34, PPP1R14B, SETD2, TAGLN2, UTP3, RABAC1, COX17, HLA-DMB, RNF213, ZNF226, WDR11, MARK2, CREBBP, LYZ, CHD6, ZNG1E, CCNL1, PTBP3, TIMM8B, ANKRD13A, CSTB, BRD7, PHF20L1, ACAP2, KLHL5, SKAP2, UTRN, S100A9, TBL1XR1, IFRD1, S100A4, TPM3, TRMT112, HHEX, SLC2A3, DUSP1, CHD4, HTATSF1, TM9SF2, FLNA, AKAP13, STK38, YTHDC1, FOSB, MARCHF7, PRPF40A, ATP6V0D1, ADD1, CAP1, SLA, ASF1A, BIRC6, AHNAK, PPP1R15A, PRKACB, ANXA6, TMBIM4, PSMB9, APPL1, ANXA5, RERE, AMD1, TNFAIP8, FGL2, ZBTB38, ARMC1, GNG11, MICU2, MTSS1, DDX39B, PMAIP1, EIF2S2, PDCD4, SNRNP35, ACTR2, PTPRC, CREBZF, CCDC186, HIPK2, UBR2, NAGK, MRPL39, WEE1, ANKRD36C, LCP1, ANKZF1, SNRPG, ATF4, IKZF1, R3HDM2, CANX, ARPP19, ARID1A, LFNG, SAFB, TRIM44, FUT8, MZT2A, UPF3B, PHACTR4, SLC15A4, CD81, SEL1L3, DNAJC19, GADD45B, TRA2B, ABHD17A, MYL12B, PRKCD, MT-ND2, MAN1A2, CLIC1, SMARCA2, CCZ1, NAA50, XIAP, MYCBP2, PPCS, GNB1, ARL2, NUFIP2, PRKCB, KYNU, DDX3X, WNK1, PPP1R7, PF4, WDR82, IFITM1, OXR1, STMN3, NOP14, SYK, CDC5L, RFC1, NHLRC3, LNPEP, TTC14, RIF1, ANP32A, KMT2E, PAFAH1B1, SMC3, APBB1IP, ZNF92, KRAS, ZFP36, MIA3, RAB11A, DAAM1, PLCG2, DNAJC10, HLA-DQB1, PHKB, JMJD1C, MT-CYB, UBTF, EP400, COA4, DRAM2, DHX9, XRCC5, ZNF830, SF3B1, MALT1, PTPN6, PSMB8, EIF4G3, HERPUD1, ESCO1, PCM1, JUN, POLK, USP34, LPXN, SNX6, TMEM156, TLE4, BCAS2, SCFD1, RCSD1, PABPC1, HNRNPR, VPS13C, CNN2, SNRPA, RASGRP1, DNAJC8, DHRS7, EPRS1, SESN3, ZNF652, HSBP1, TNFAIP3, PARP1, BLTP1, UBE2B, YPEL5, EIF5B, XRN2, TCF4, S1PR4, SET, TRAPPC10, ADAM28, TXNL4A, KTN1, GOSR1, VIM, TUBB4B, COBLL1, PHF6, ARHGAP5, RNF19A, P2RY10, RALGPS2, AP2B1, QKI, RTCB, NAP1L4, NCOR1, NT5C, JUND, GSPT1, CSGALNACT1, UBE3A, DIAPH2, ERAP2, H1-3, PITPNB, RBBP4, ZNF217, AIM2, EML4, DOCK10, ZNF638, HERC1, NUCLEOLIN, TMA16, BANK1, SERBP1, TOB1, NDUFB3, YIPF4, CHCHD1, DIS3, CYSLTR1, MED13L, TMEM154, NOC3L, ID2, ITGA4, CHORDC1, HSPA9, FCER2, POU2F2, SERPINB1, FCRL2, JUNB, PUM2, TTN, CELF2, CAST, USP3, GATAD1, NUCKS1, NIPBL, IFNAR1, TRIM73, SRSF6, DHPS, TBC1D9, UBE2I, ARHGEF2, ACTG1, ARGLU1, DDX17, TUBB, COL4A4, ZNF431, H1-2, ZNF148, RBM6, DGKD, USP15, CD69, MEF2A, SLC25A45, ARFGEF1, SPCS2, RAB14, ACBD3, IMPDH2, MGMT, ANKRD36B, FNBP1, EMP3, MARCHF1, C19orf25, LARS1, MBD4, OGT, TRIM38, GNAI2, RHOH, HSPA4, SPTAN1, ATXN7L3B, HELLS, IWS1, ITGB1, ZNF106, GPR183, CTCF, GPATCH11, ITSN2, BDP1, TSLIG2, NEMF, FXR1, CLINT1, ZFP62, NUP50, ANKRD12, TNFRSF13B, SSR1, LBR, PLEKHF2, BOD1L1, CHD2, TBC1D22A, DUSP2, NCKAP1L, SRP54, ZDHHC21, DDIT3, NDUFAF3, C1GALT1, HLA-DRB5, FBXW11, YBX3, IFIT5, TUBA1A, MYC, ASH1L, FBXL3, USP14, VPS36, ARL8A, DOCK2, KIAA0040, HNRNPDL, PLEKHO1, HNRNPA0, PEPD, TRIM56, GNG5, BRK1, MACF1, PCMT1, LUC7L3, CTDNEP1, MT-ND4L, IARS2, DDIT4, ANXA7, ZNF292, ZNF860, LDHB, DHX36, ZNF24, EPS15, CHD8, TMED9, STIP1, UBA6, TSR3, ZNF706, BNIP3L, THAP5, AKAP9, SLC25A3, SLC2A6, TUBGCP2, HOOK3, RBM5, PTRHD1, MYH9, RSBN1L, JAK1, USP48, TAOK3, HNRNPAB, USP1, CCDC50, RRAGA, POLR2B, RNH1, BRD10, ARHGEF1, ZNF506, BCL2, SLIRP, CTSZ, API5, TRMT13, SENP6, YPEL3, MORC3, PTPN18, NASP, GNAS, CORO1C, EIF5A, ZRANB2, RPAP3, PRKDC, HMOX2, CEP350, RBM33, ATRX, PLEK, IL32, PAX5, CD47, CXXC5, C1QBP, MIF, IRAG2, KLF12, PHTF2, SPCS3, SKIC3, EPM2AIP1, PPBP, FOS, URI1, CCT2, RNASEH2B, TMT1A, N4BP2L2, SF3B5, IKZF3, SMARCE1, STXBP3, TMEM259, CST3, GLS, HUWE1, ORAI2, PRDM2, SRI, NDUFB11, DDX46, PSMA5, TMEM14C, ADD3, PTP4A2, OSTF1, PTP4A1, ZNF91, EIF3A, TMPO, PPP1R10, TGOLN2, SDHA, ADH5, DUSP22, RAN, STAG2, UBE2N, ODC1, CMTR2, OSBPL8, BPTF, THRAP3, TTC3, DKC1, TERF2, KLF6, S100A6, CDKN1A, GPR18, FRYL, CASP8, PJA2, PIK3R1, DICER1, MRPL23, SNRNP200, CLK1, ZFR, DNAJB1, TMEM131, DNAJC21, VEGFB, SECISBP2, PRPF6, MT-ATP6, OFD1, ZEB2, THOC2, KDM5A, ARID1B, FANCF, DIDO1, C15orf40, ARL6IP5, EFCAB14, ANXA2, CDK13, TAX1BP1, MBP, XRRA1, ITM2B, PBXIP1, RGS2, SSPN, SRSF4, GON4L, XPC, SERTAD1, HNRNPU, WDR43, ZFAND5, TMEM107, ZNF397, CYTIP, BCL2A1, PHF3, PSMG2, CCDC66, TGFBR2, CCDC12, MAP3K1, PRDX1, SLU7, MRPL57, DUS1L, SIPA1L1, GOLGA4, CSNK2A1, DEK, AAMP, ZNF75A, TES, ATP2B1, FXYD5, ACTR3, APC, HERC4, MAP4K4, NDUFV2, RAP1B, SLC4A7, TMF1, ZBTB7A, HSPA5, CD2AP, SUGT1, MDFIC, ETS1, CD46, TOP1, TLR10, PPP2R5C, RPA2, FAM133B, FXYD1, RBM25, SMC6, SDAD1, KMT2C, EMB, SMARCA5, PTCD3, TMEM160, ZBED5, IRF9, TPM4, DCK, PSMD13, RPS17, MIER1, IER2, UBC, ZMAT2, KLF13, ISCU, SRSF7, PSMD7, MXD4, SNX5, MYLIP, PRRC2B, LPGAT1, KIN, TRAF3IP3, MGME1, HNRNPD, SETD5, CREB1, EIF1, SP140, GTF3C6, CAPZA1, GLRX, POLR3K, UHMK1, DYNC1I2, SCAMP2, SMG1, NR3C1, PSMB4, TRIM27, CTR9, OGFR, BUB3, ZNF224, ARHGAP30, DAPP1, CDV3, CDK14, HERC2, H2AC20, GTF2I, PNRC2, NKTR, CYTH1, PDCD10, AHSA1, ZCRB1, CDKN1B, PCSK7, S100A10, DNAJA2, ZNF37A, CD53, SRSF3, DMTF1, PIM2, RHOB, KMT2A, IER5, TSPAN3, FGFR1OP2, WAS, WAPL, CD82, RSF1, PXK, CTDSP1, MLX, HSPD1, NDUFAB1, RASSF3, EIF4A1, FNBP4, TLN1, PYCARD, MRPL20, LYSMD2, OPTN, SMAP2, SMC1A, CIRSR, CHMP1B, FAM204A, MRPS25, ZNF207, RANBP2, PPP1R12A, ARL4A, SPIB, MPHOSPH8, DYNC1H1, ARPC1B, CLTA, NSD1, GLIPR1, HLA-F, TAF3, PNN, ITGB7, NUDT5, PDE7A, MRPL41, USP33, CCT6A, HLA-DQA1, NFKBIA, LGALS1, PDHB, CITED2, SHOC2, TXNIP, NDUFA8, SLTM, FCHSD2, MAML2, DBNL, PSMA3, UVRAG, YWHAH, KAT6A, ZFC3H1, OSBPL10, EZR, SLC39A10, PAK2, IARS1, SAMD9, CD2BP2, MZT2B, U2SURP, HNRNPA3, GLG1, CD164, PRH1, MSN, PHAX, LRRC75A, IFI16, IFNGR1, S100A11, PTGES3, NCOA7, CCNDBP1, PRMT2, H2AX, MRPL36, EIF4B, MYO1G, PPM1G, MS4A1, MAPK1IP1L, PKN2, RECQL, LYST, CAMK1D, NFKBIZ, SMU1, ACTB, CYBB, SAV1, ZC3H13, TPR, CHURC1, SCAF11, DDX42, C1orf162, CCDC82, RB1, TET2, HNRNPM, PPP1R9B, PYHIN1, IRF3, FDPS, FMNL1, CDC40, KRIT1, SNX29, LRRFIP1, CASP1, TRIP11, CCT5, NCBP3, PUM1, BANF1, MSI2, ZNHIT6, VPS4B, MRPL51, CENPC, BTK, GCC2, TRAF5, ARPC5, RPL7, TBCC, GAPT, MRPS18C, DNAJB14, BUD31, LARP1, TEX9, DDX6, ZNF107, PDCD6, FCRL3, STAG1, CLIP1, SRP9, ATM, UBALD2, BIRC3, ATF7IP2, EBF1, CIAO1, SPG11, RNASEH2C, LGALS9, PPP1R35, IMP3, GALNT1, ATF7IP, MED13, RABEP1, SMARCC1, PSMD2, TFEC, MARCHF9, HLA-DOB, ZNG1A, RNF20, PPIP5K2, CCDC59, AFF3, LY86, TADA3, CRK, ANP32E, IRF2BP2, NRDC, ANKRD44, MARCKSL1, METTL8, ADK, GLOD4, CLK4, S1PR1, MT-ND5, RAPGEF1, MBD2, SRSF9, UBE2Q2, BTN3A2, VPS35, DOCK8, ICE2, H4C3, ANKRD11, SDCCAG8, NDUFS6, VCP, NOL8, EPB41, MECP2, VPREB3, MYO1F, ZDHHC14, SYNRG, TMCO1, SP3, TSC22D3, ATP11B, SETX, PDCD6IP, SBDS, CRLF3, TIMM10, MAP4, PRKAR1A, HSPH1, USP10, LBH, BASP1, NDUFC1, TLK1, H1-4, TRA2A, TAF10, G3BP1, EID1, LSM6, SWAP70, ATP6V0E1, CCR6, BCL7C, PRPF8, SNX2, CCT3, DIAPH1, GNL3, PPIL4, BHLHE41, STK4, RPL31, RBX1, MTPN, PLIN3, STX7, CNOT6L, SEC63, CSRNP1, HNRNPF, SMCHD1, RAD21, SMARCC2, RHOQ, ZFAND6, SNX22, IRF2, MRFAP1L1, ITCH, KLF2, PSIP1, TRIM22, NCOA3, C14orf119, CYRIB, PAG1, CARD16
Column: 41514_2024_185_MOESM5_ESM.xlsx-B_memory-name

Paper: PMC11606963 (part 4 of 27)
